Paper: PMC8330942
Gene lists read by software from the paper's tables and supplementary files (Rummagene). Names were converted to human gene symbols, whatever the organism studied; row order is not kept.

Column: pcbi.1009203.s020.xlsx-Table_S7-S7_Table_Differentially_expressed_genes_regulated_by_each_group_of_modules_in_K562_cells
Caption: **S7 Table**  Differentially expressed genes regulated by each group of modules in K562 cells.(XLSX)  Click here for additional data file
Genes (72): AKR1C1, AQP8, ARID1A, ASF1A, ATP2C1, ATP6V0A2, AVPR2, BLVRB, C1orf116, CA1, CD59, CDC42EP1, COL18A1, COL1A1, CPNE3, CPOX, CRYZ, CTSB, CYP26A1, CYP3A43, DGCR8, DNAJB2, E2F1, EMILIN2, EMX2, EPB41, EZH1, FECH, FOXO3, FTH1, GAD2, GJC2, GTPBP2, GYPE, H2AX, HDAC6, HDHD3, HEPH, HNMT, IL1R1, ISOC2, KEL, KIF3B, KLF1, LEPR, LIG3, LXN, MAPK13, NDEL1, NENF, NPL, PCYT1A, PDK1, PLAT, PPOX, PPP1R15A, PRKAB1, PURG, RAC2, RELN, RPP25, SIDT2, SLC6A9, TES, TF, TSPAN32, UBE2H, UROD, ZMYND8, ZNF202, ZNF669, ZNF79

Column: pcbi.1009203.s020.xlsx-Table_S7-Unnamed_1
Caption: **S7 Table**  Differentially expressed genes regulated by each group of modules in K562 cells.(XLSX)  Click here for additional data file
Genes (95): ACLY, ADAM9, APOC1, APOE, ATXN2L, BCKDHB, BMAL1, BRWD1, BTN2A2, C2orf42, CAPN10, CAVIN1, CCNG2, CCNP, CDC42, CYLD, DHCR24, DNAJC3, DSE, ELOVL6, EXOSC2, FDXR, FXR2, GART, GFPT1, GM2A, GMFG, H2AX, HDAC6, HLA-C, HMGCR, HSP90B1, IER5, IFI6, IFT122, INSIG1, ISOC2, JUN, KLF1, KLF6, KPNB1, LAPTM5, LDLR, LIN37, LPAR2, MAP1A, MID1IP1, MOG, MPHOSPH9, MR1, MTA2, MYBPC2, NFIL3, NFYA, NKTR, NR4A1, NSDHL, PAX6, PEX6, PHF1, PKLR, POGLUT2, PPP1R3D, PRR11, PTBP1, RABGAP1, RALGPS1, RERE, RHOQ, SAT1, SCD, SH3BGR, SLC25A28, SLC39A2, SLC39A7, SLC46A3, SPHK2, TAPBP, TES, TFAP4, TM7SF2, TNFSF9, TPP2, TSPYL2, TXNIP, UCP2, VAMP2, WBP2, WDR37, WDR59, XAB2, YIPF4, YPEL5, ZMYND8, ZNF280A

Column: pcbi.1009203.s020.xlsx-Table_S7-Unnamed_2
Caption: **S7 Table**  Differentially expressed genes regulated by each group of modules in K562 cells.(XLSX)  Click here for additional data file
Genes (48): AAK1, ADM, AQP3, AXL, C1orf116, CACNA1I, CAPN2, CASP2, CAV3, CHMP1B, CLCF1, CLIP2, CLU, COL16A1, CRYZ, CTTN, DDAH2, DUSP5, DYNC1H1, ETV5, FAM131A, FLNC, FNDC4, FXYD2, GJC2, GSR, INTS7, KEL, KPNA6, LCP2, MATN1, MBNL1, NEK9, PEX6, PLAT, PLEKHF1, PTHLH, PTPRB, RAI1, RTN4, SH3BP5, SIN3B, SLC68A1, TLR6, TXNRD1, UPP1, VWA5A, ZBTB43

Column: pcbi.1009203.s020.xlsx-Table_S7-Unnamed_3
Caption: **S7 Table**  Differentially expressed genes regulated by each group of modules in K562 cells.(XLSX)  Click here for additional data file
Genes (76): AHNAK, ANKRD53, APOC1, ARFGAP1, ARID3B, ASPH, ATF3, BBC3, CASS4, CAVIN1, CD84, CHMP1B, CLIP2, CNN1, COL6A1, COL7A1, CPOX, CRHBP, CST6, DUSP1, EIF5, EXOC7, FAH, FHOD1, FKBP5, FLNC, FOSL1, GDF15, GRAP2, HCFC1R1, HMGA1, HNRNPM, HSPB7, IFI6, ILRUN, INSIG1, KLF6, LDLR, LZTR1, MAFG, MAFK, MAP7D1, MAPK13, MBOAT7, MFN2, NAB2, NEBL, NR2F6, PCF11, PCM1, PHF1, PITX1, PLK3, PRELID3A, PTHLH, PTOV1, RANBP6, RHBDF1, SCG3, SH2B3, SLC25A23, SLC39A7, SLC9A1, SNX29, SS18, STX3, TBC1D15, TCIRG1, TGIF1, TMC6, UBE2L3, ZC3H12A, ZFP36, ZGPAT, ZNF440, ZNF512B

Column: pcbi.1009203.s020.xlsx-Table_S7-Unnamed_4
Caption: **S7 Table**  Differentially expressed genes regulated by each group of modules in K562 cells.(XLSX)  Click here for additional data file
Genes (56): AAK1, ADAM17, ANXA1, ATF5, B4GALT1, BCL6, BTG3, C5AR1, CCPG1, CEBPB, CTH, DDAH2, FTH1, GTPBP2, HSPA5, HSPB7, IDH1, IFI16, IL1A, IL1R1, ILRUN, INHBE, IRF2BP1, ITGB1, KIF21B, LARS2, LRRC23, MASP1, MED15, MINPP1, MLLT11, MMP19, MTHFR, NCKAP1, NDUFA5, NFIL3, PECAM1, PLD1, RBCK1, RHBDF1, RTN4, RUFY3, SAT1, SH3BGR, SLC68A1, SSH3, ST7L, STAR, STAT5B, TBL1X, TES, TNFRSF10B, TNKS, TPMT, ZNF217, ZNF518A

Column: pcbi.1009203.s020.xlsx-Table_S7-Unnamed_5
Caption: **S7 Table**  Differentially expressed genes regulated by each group of modules in K562 cells.(XLSX)  Click here for additional data file
Genes (85): AHNAK, ANKRD11, AXL, BAZ2A, BBC3, CAVIN1, CCND1, CDKN1C, CHD4, CLCF1, CLDN15, CLIP2, COL6A2, CST6, CTSB, CTSH, DTNB, FKBP5, FLNC, GJC2, GPC1, GRINA, GYG2, HBEGF, HCN2, HES1, HMGA1, IL2RG, INHBE, IRF2BP1, ISOC2, JUP, LBH, LEF1, MARCKSL1, MARK4, MATN1, MCAM, MEPCE, MICAL1, MVP, NAB2, NCR3, NES, NFATC4, NOL12, NTRK1, P2RX5, PCGF1, PDGFA, PIM1, PLCD1, PLEKHF1, PPP1R15A, PRKCD, PTPN7, RASGRP2, RFX2, SBF1, SCN3B, SERPINE1, SERTAD2, SH2B3, SH3BP2, SLC10A3, SLC16A3, SMAD3, SYN3, TAPBP, TBCD, TBL1X, TBXA2R, TCF7, THAP3, TMC6, TRPM4, TSPAN9, TSPYL2, ULK1, VASP, WBP2, YWHAZ, ZBTB7B, ZFP36, ZNF512B

Column: pcbi.1009203.s020.xlsx-Table_S7-Unnamed_6
Caption: **S7 Table**  Differentially expressed genes regulated by each group of modules in K562 cells.(XLSX)  Click here for additional data file
Genes (144): ABCA2, ACBD3, ACVR1B, ADAMTS3, AHNAK, ALDH5A1, ARHGDIA, ARID3B, ARNT, ATF1, ATP2B4, ATXN2L, B4GALT1, BICD1, BRWD1, C11orf68, CAMSAP1, CASP2, CBL, CC2D1A, CDC42EP1, CDKN1C, CEBPB, CFLAR, CHD4, CLCF1, COL11A2, CPEB1, CTNNB1, CTSB, CXCL3, DDIT3, DIPK1A, DNAJB1, DYRK1A, DYRK2, EEA1, EGR1, EPS15L1, FAM131A, FBXL8, FGFR3, FGFR4, FHOD1, FNDC4, FOXO3, GDF15, GMIP, GPATCH8, GPR107, GRB10, GRINA, GSN, GTF2I, GTPBP2, HCFC1, HDAC6, HGSNAT, HIP1, HMGA1, IDUA, IER3, IFT25, INSIG1, INTS1, IRF2BP1, ISOC2, JUN, LBH, LEPR, LIG3, LSS, LY6E, MAFF, MAPK8, MBOAT7, ME1, MEPCE, MIA3, MICAL1, MICALL1, MIER2, MINK1, MYO9B, NDUFA8, NFYA, NKTR, NPC1, NR2F6, NSD3, PACRG, PCGF2, PDE3B, PHF1, PIM1, PITX1, PLCD1, PLD3, PLEKHF1, PNPLA2, POFUT2, PPIL2, PTOV1, RCAN3, RNF103, RNF24, RTN2, RUFY3, RUSC2, RXRA, SBNO2, SERPINB1, SERPINB9, SERTAD2, SH2B3, SIN3B, SKIL, SLC25A23, SLC39A7, SMAD3, SMURF1, SOCS2, SPRED2, SQLE, SQSTM1, ST6GAL1, SYNCRIP, TBX1, TCAF1, TCF25, THRAP3, TMEM123, TMEM63A, TRIP6, TSC22D1, TSKU, VAMP2, VASP, YES1, ZC3H12A, ZNF335, ZNF512B, ZNF557, ZNF580

Column: pcbi.1009203.s020.xlsx-Table_S7-Unnamed_7
Caption: **S7 Table**  Differentially expressed genes regulated by each group of modules in K562 cells.(XLSX)  Click here for additional data file
Genes (54): ALDH1A2, ARID1A, BAZ2A, BCL2L1, BCLAF1, BMPR2, BRWD1, CASP2, CDC42, CLIC4, COL18A1, CRKL, DNAJB1, DNAJB9, DYRK1A, FTH1, FUBP1, G3BP2, GLUL, H2AX, HES1, HS3ST3A1, IER3, IKZF1, ITGB1, MCL1, MED15, MTA2, P4HA1, PAX6, PHTF1, PITX1, PTBP1, RPS6, RTL10, RXRA, SAFB2, SCD, SMC4, SOCS2, SOD2, SQLE, TBX1, TCAF1, TESC, TMC6, TNFRSF10B, TRA2A, TRIP6, TSPAN32, WASL, WNK1, YES1, ZC3HAV1

Column: pcbi.1009203.s020.xlsx-Table_S7-Unnamed_8
Caption: **S7 Table**  Differentially expressed genes regulated by each group of modules in K562 cells.(XLSX)  Click here for additional data file
Genes (22): ANXA1, CD69, CYP3A5, DDAH2, DNAJB4, EGR1, G6PC3, H2AC6, HSP90B1, HSPA5, JUN, LDLR, MCL1, MID1IP1, PIK3CG, POLDIP3, RRM2, SLC2A3, STAT5B, TXNIP, VAMP2, WASL

Column: pcbi.1009203.s020.xlsx-Table_S7-Unnamed_9
Caption: **S7 Table**  Differentially expressed genes regulated by each group of modules in K562 cells.(XLSX)  Click here for additional data file
Genes (40): ABCB6, ALDH5A1, ASF1A, BAX, BMX, CREBZF, CTSD, CUL4A, FAH, FECH, FTH1, GAB2, GCLC, GPLD1, H2AC6, HMGA1, HMOX1, HSPA1L, HTATIP2, IDUA, IFRD1, IL1R1, KCNAB2, KLF1, MAFG, NEBL, NQO1, PSAP, PSME4, RPS6KC1, SERTAD2, SH3BP5, SLC6A6, SPTA1, STYK1, TFE3, UBE2O, ULK1, ZC3HAV1, ZNF3

Column: pcbi.1009203.s014.xlsx-Table_S1-Unnamed_1
Caption: **S1 Table**  ENCODE ChIP-seq profiles used by ChIP-GSM for transcription factor module inference.(XLSX)  Click here for additional data file
Genes (425): ADNP, AEBP2, ARID3A, ARID4B, ARNT, ATF1, ATF2, ATF3, ATF4, BACH1, BATF, BCL11A, BCL11B, BCL3, BCLAF1, BDP1, BHLHE40, BMI1, BRCA1, BRF1, BRF2, CAVIN1, CBFB, CBX1, CBX2, CBX3, CBX5, CBX8, CCNT2, CDC5L, CEBPA, CEBPB, CEBPD, CEBPG, CEBPZ, CHD1, CHD2, CHD4, CHD7, CREB1, CREB3, CREBBP, CREM, CTBP1, CTCF, CTCFL, CUX1, DDX20, DEAF1, DEK, DIDO1, DMAP1, DNMT3B, DPF2, DRAP1, DROSHA, E2F1, E2F4, E2F5, E2F6, EBF1, EED, EGR1, EGR2, EHMT2, ELF1, ELF3, ELK1, ELK4, EP300, ESRRA, ETS1, ETV1, ETV4, ETV6, EZH2, FEZF1, FOS, FOSL1, FOSL2, FOXA1, FOXA2, FOXA3, FOXJ2, FOXK2, FOXM1, GABPA, GATA1, GATA2, GATA3, GATA4, GATAD1, GATAD2A, GFI1B, GLI4, GLIS1, GLIS2, GMEB2, GTF2B, GTF2E2, GTF2F1, GTF3C2, HBP1, HCFC1, HDAC1, HDAC2, HDAC6, HDAC8, HDGF, HES1, HHEX, HIC1, HINFP, HLF, HMBOX1, HMG20A, HMGN3, HNF1A, HNF4A, HNF4G, HNRNPLL, HOMEZ, HSF1, ID3, IKZF1, IKZF2, ILK, INSM2, IRF1, IRF2, IRF3, IRF4, IRF9, JUN, JUNB, JUND, KAT2A, KAT2B, KAT8, KDM1A, KDM4B, KDM5A, KDM5B, KDM6A, KLF1, KLF11, KLF13, KLF16, KLF17, KLF4, KLF7, KLF8, KLF9, KMT2B, L3MBTL2, LEF1, MAFF, MAFG, MAFK, MAX, MAZ, MBD2, MBD3, MBD4, MED1, MEF2A, MEF2C, MIER1, MIER2, MIER3, MITF, MIXL1, MLLT1, MLX, MNT, MTA1, MTA2, MTA3, MXD4, MXI1, MYB, MYBL2, MYC, MYNN, NBN, NCOA1, NCOR1, NFATC1, NFE2, NFE2L1, NFE2L2, NFIC, NFIL3, NFRKB, NFYA, NFYB, NFYC, NONO, NOTCH3, NR2C2, NR2F1, NR2F2, NR2F6, NR3C1, NR4A1, NRF1, NSD2, OSR2, OVOL3, PATZ1, PAX5, PBX1, PBX2, PBX3, PHF8, PKNOX1, PLRG1, PML, POLR2A, POLR3A, POLR3G, POU2F2, PPARGC1A, PRDM1, PRDM10, PRDM12, PRDM2, PTTG1, PYGO2, RAD21, RAD51, RARA, RBBP5, RCOR1, RCOR2, RELA, RERE, REST, RFX1, RFX5, RFXANK, RNF2, RUNX1, RUNX3, RXRA, RXRB, SAP130, SAP30, SCRT1, SCRT2, SETDB1, SIN3A, SIN3B, SIRT6, SIX5, SLC30A9, SMAD2, SMAD5, SMARCA4, SMARCB1, SMARCC1, SMARCC2, SMARCE1, SMC3, SOX13, SOX5, SP1, SP2, SP3, SP5, SP7, SPI1, SREBF1, SREBF2, SRF, SSRP1, STAT1, STAT2, STAT3, STAT5A, SUPT20H, SUZ12, TAF1, TAF7, TAL1, TARDBP, TBL1XR1, TBP, TBX21, TBX3, TCF12, TCF3, TCF7, TCF7L2, TDRD3, TEAD1, TEAD2, TEAD3, TEAD4, TFAP4, TFDP1, TFE3, TGIF2, THAP1, THAP11, THRB, TLE3, TRIM22, TRIM24, TRIM28, TSC22D4, TSHZ1, UBTF, USF1, USF2, WRNIP1, WT1, XRCC4, YBX1, YY1, ZBED1, ZBTB1, ZBTB11, ZBTB17, ZBTB26, ZBTB33, ZBTB40, ZBTB49, ZBTB7A, ZBTB8A, ZC3H11A, ZEB1, ZEB2, ZFP2, ZFP3, ZFP37, ZFP41, ZFP64, ZFP69B, ZFX, ZGPAT, ZHX1, ZHX2, ZKSCAN1, ZKSCAN8, ZMIZ1, ZMYM3, ZNF101, ZNF121, ZNF138, ZNF140, ZNF143, ZNF146, ZNF16, ZNF175, ZNF18, ZNF197, ZNF2, ZNF202, ZNF207, ZNF217, ZNF239, ZNF24, ZNF263, ZNF264, ZNF274, ZNF280D, ZNF292, ZNF318, ZNF324, ZNF335, ZNF341, ZNF346, ZNF354C, ZNF362, ZNF366, ZNF382, ZNF384, ZNF391, ZNF394, ZNF414, ZNF423, ZNF438, ZNF48, ZNF488, ZNF501, ZNF511, ZNF518A, ZNF547, ZNF558, ZNF580, ZNF584, ZNF585B, ZNF589, ZNF592, ZNF600, ZNF610, ZNF623, ZNF639, ZNF641, ZNF644, ZNF652, ZNF654, ZNF664, ZNF680, ZNF687, ZNF692, ZNF697, ZNF707, ZNF71, ZNF740, ZNF76, ZNF766, ZNF792, ZNF8, ZNF800, ZNF83, ZNF837, ZSCAN16, ZSCAN20, ZSCAN23, ZSCAN5A, ZSCAN9, ZXDB, ZZZ3

Column: pcbi.1009203.s016.xlsx-Table_S3-Unnamed_4
Caption: **S3 Table**  ChIP-GSM identified modules.(XLSX)  Click here for additional data file
Genes (124): ADNP, ATF1, ATF3, BACH1, BATF, BCL3, BDP1, BHLHE40, BMI1, BRCA1, CBX2, CBX3, CBX8, CEBPB, CEBPD, CEBPG, CHD1, CHD2, CHD7, CREB1, CTCF, CUX1, E2F1, E2F4, E2F6, EBF1, EED, EGR1, EHMT2, ELF1, ELK1, EP300, ETS1, FOS, FOSL1, FOSL2, FOXA1, FOXA2, FOXJ2, FOXK2, GABPA, GATA2, GATA3, GTF3C2, HCFC1, HMBOX1, ID3, IKZF1, IRF1, JUN, JUND, KDM1A, KDM5A, KLF9, MAFF, MAFG, MAX, MAZ, MED1, MEF2A, MIER1, MLLT1, MTA2, MXI1, MYC, MYNN, NFATC1, NFE2, NFIC, NFYA, NFYB, NOTCH3, NR2F1, NRF1, PBX1, PBX3, PHF8, PML, POLR2A, POLR3A, POLR3G, POU2F2, RAD21, RAD51, REST, RFX5, RUNX3, RXRA, SAP130, SIN3B, SIX5, SMC3, SOX13, SP1, SPI1, SREBF1, SREBF2, STAT1, SUZ12, TAF1, TAL1, TBP, TCF12, TCF7, TCF7L2, TEAD1, THAP1, THAP11, USF1, YY1, ZBTB11, ZBTB17, ZBTB33, ZBTB8A, ZFP64, ZFP69B, ZNF18, ZNF263, ZNF335, ZNF341, ZNF394, ZNF438, ZNF654, ZNF697

Column: pcbi.1009203.s016.xlsx-Table_S3-Unnamed_5
Caption: **S3 Table**  ChIP-GSM identified modules.(XLSX)  Click here for additional data file
Genes (142): BDP1, BRF1, CBX2, CBX8, CEBPG, CHD1, CHD2, CHD7, CREB1, CREM, CTCF, CTCFL, E2F1, E2F4, E2F6, EBF1, EGR1, ELF1, EP300, FOS, FOSL1, FOSL2, FOXA1, FOXA2, GABPA, GATA1, GATA2, GATA3, GTF3C2, HCFC1, IKZF1, IRF2, JUN, JUNB, JUND, KDM5A, KLF9, L3MBTL2, MAFF, MAFG, MAFK, MAPRE2, MAX, MAZ, MED1, MEF2C, MLLT1, MNT, MXI1, MYC, NFE2, NFE2L1, NFIC, NFYA, NFYB, NOTCH3, NR2C2, NR2F2, NR2F6, NR4A1, NRF1, PBX1, PBX3, PHF8, PKNOX1, POLR2A, POLR3A, PRDM1, RAD21, RBBP5, RELA, REST, RFX1, RFX5, RFXANK, RNF2, RUNX3, RXRA, RXRB, SAP130, SIN3A, SIX5, SMAD5, SMARCA4, SMARCB1, SMC3, SOX5, SP1, SP5, SPI1, SREBF2, SRF, STAT1, STAT2, STAT3, SUZ12, TAF1, TAL1, TBP, TBX21, TCF12, TCF3, TCF7, TCF7L2, TEAD3, TEAD4, TFAP4, THAP11, THRB, TLE3, USF1, USF2, YY1, ZBTB11, ZBTB17, ZBTB33, ZBTB40, ZBTB7A, ZBTB8A, ZEB1, ZFP2, ZFX, ZHX2, ZNF143, ZNF263, ZNF335, ZNF341, ZNF362, ZNF366, ZNF384, ZNF394, ZNF438, ZNF48, ZNF518A, ZNF600, ZNF654, ZNF664, ZNF692, ZNF697, ZNF76, ZSCAN20, ZXDB

Column: pcbi.1009203.s016.xlsx-Table_S3-Unnamed_6
Caption: **S3 Table**  ChIP-GSM identified modules.(XLSX)  Click here for additional data file
Genes (81): BRF1, CBX8, CREM, DEAF1, ETS1, EZH2, FOS, FOXA2, GATA2, GTF3C2, HCFC1, IRF3, JUN, JUND, MAFG, MAFK, MAX, MXI1, MYC, NFE2, NFE2L2, NFIC, NFYA, NFYB, NR2C2, NR2F2, NR3C1, NRF1, PBX3, PKNOX1, POLR2A, POLR3A, RAD21, REST, RFX1, RNF2, RUNX3, SIN3A, SIX5, SMAD5, SMARCA4, SMARCB1, SMC3, SOX5, SP1, SPI1, SRF, STAT3, SUZ12, TAF1, TAL1, TBP, TCF12, TCF3, TCF7, TCF7L2, TEAD4, TFAP4, TFDP1, THAP11, THRB, USF1, USF2, YY1, ZBTB11, ZBTB33, ZBTB40, ZBTB7A, ZFX, ZHX2, ZNF143, ZNF335, ZNF341, ZNF384, ZNF48, ZNF518A, ZNF600, ZNF692, ZNF697, ZNF76, ZXDB

Column: pcbi.1009203.s016.xlsx-Table_S3-Unnamed_7
Caption: **S3 Table**  ChIP-GSM identified modules.(XLSX)  Click here for additional data file
Genes (43): DEAF1, GTF3C2, JUN, JUND, MAFK, MXI1, NFE2, NFE2L1, NFYA, NFYB, PBX3, PKNOX1, POLR2A, POLR3A, RAD21, RNF2, SIN3A, SMAD5, SMARCB1, SMC3, SP1, SP2, SPI1, SREBF1, STAT1, TAF1, TAL1, TBP, TCF12, TCF7L2, TEAD4, THAP11, USF1, USF2, YY1, ZBTB33, ZBTB7A, ZEB1, ZNF143, ZNF341, ZNF384, ZNF518A, ZNF697

Column: pcbi.1009203.s016.xlsx-Table_S3-Unnamed_8
Caption: **S3 Table**  ChIP-GSM identified modules.(XLSX)  Click here for additional data file
Genes (23): GTF3C2, JUND, NFE2, NFE2L1, NFYB, NRF1, PKNOX1, POLR3A, POLR3G, SIN3A, SMAD5, SMC3, SP1, SP2, SREBF2, TBP, TCF12, TEAD4, THAP11, YY1, ZNF143, ZNF623, ZNF697

Column: pcbi.1009203.s016.xlsx-Table_S3-Unnamed_9
Caption: **S3 Table**  ChIP-GSM identified modules.(XLSX)  Click here for additional data file
Genes (11): NFE2L1, POLR3A, POLR3G, SMARCA4, SP1, SP2, STAT3, TAF1, TBP, ZNF143, ZNF697

Column: pcbi.1009203.s016.xlsx-Table_S3-Unnamed_10
Caption: **S3 Table**  ChIP-GSM identified modules.(XLSX)  Click here for additional data file
Genes (5): POLR3G, SMARCB1, TAF1, TBP, YY1
